Paper: PMC12897456
Gene lists read by software from the paper's tables and supplementary files (Rummagene). Names were converted to human gene symbols, whatever the organism studied; row order is not kept.

Column: cells-15-00281.nxml-Table_1-Gene_Symbol
Genes (10): SRC, GSK3B, RAF1, HRAS, LCK, MMP9, CDC42, HSP90AA1, AKT1, CASP3
